Paper: PMC5998903
Gene lists read by software from the paper's tables and supplementary files (Rummagene). Names were converted to human gene symbols, whatever the organism studied; row order is not kept.

Column: 12859_2018_Article_2070.nxml--Selected_marker
Caption: [24]. We could only find 12 miRNAs having q-values below 0.05. Tables 5 and **6**  Markers selected by ENTFCP2KDM5BRNASEH2CMAP3K10MAMDC2TCEB3RASL11BKIAA0087DRGXHS3ST2SYDE2AKAP7FBXL2CLIP2LYPD3PAQR9SCN1ACCPG1BGN
Genes (6): BBC3, EMX2, GSG1, MLEC, NSD1, ZRANB3

Column: 12859_2018_Article_2070.nxml--Selected_marker_1
Genes (6): AKAP7, DRGX, FBXL2, MAMDC2, PLCE1, TFCP2

Column: 12859_2018_Article_2070.nxml--Selected_mRNA
Genes (20): AXIN2, BBC3, DGKI, EMX2, ESR1, FRS2, MARF1, MATR3, MGAT4A, NSD1, OSBPL8, PI4KA, PRUNE1, RBL1, SEC23IP, SH3BP4, SHC3, SHISA9, SLC8A1, SOCS1

Column: 12859_2018_Article_2070.nxml--Selected_mRNA_1
Genes (19): AQP2, BCL2L13, CATSPER4, CTRC, GSG1, LRRC34, MAGI3, MLEC, NOTCH1, NUP214, PLCE1, PTDSS1, SALL4, SH3PXD2A, SLC16A10, SLC35E2B, TCP11, TRIM55, ZRANB3

Column: 12859_2018_Article_2070.nxml--Selected_mRNA_2
Genes (18): AKAP7, BGN, CCPG1, CLIP2, DRGX, ELOA, FBXL2, HS3ST2, KDM5B, LYPD3, MAMDC2, MAP3K10, PAQR9, RASL11B, RNASEH2C, SCN1A, SYDE2, TFCP2
